Paper: PMC5056636
Source: Rummagene, which extracts columns of genes from supplementary tables. Genes are given as human symbols even where the study used another organism, and not in the table's order.

Column: emss-69533.nxml--Variant_information
Caption: (discovery and replication) meta-analyses. Ten of these were GWS in the combined EUR analyses, (**Table 2**)  Novel blood pressure trait associated loci. Variants with GWS evidence of association in combined meta-analysesLocusEUR2q36.3ZBTB38PRDM6GPR20HOXB7AMHZNF101PROCRRRP1BTNRC6BALL ancestry7q32.1PRKAG1SBNO1
Genes (11): PRDM6, SBNO1, PROCR, RRP1B, TNRC6B, GPR20, ZNF101, ZBTB38, HOXB7, PRKAG1, AMH

Column: NIHMS69533-supplement-Supplementary_Tables.xlsx-Supplementary_Table_04-Unnamed_1
Caption: SNVs with diastolic BP (DBP), systolic BP (SBP), pulse pressure (PP) and hypertension (HTN; **Supplementary Tables 1, 2 and 3**)
Genes (35): TNRC6B, RSPO3, SH2B3, HOXB7, AMH, ULK4, ADM, FGF5, DPEP1, RGL3, GOSR2, CASZ1, CERS5, AGT, ATP2B1, AFAP1, ADRB1, TBX2, RRP1B, CDC25A, PHACTR1, KCNB1, CDK6, JAG1, CEP170, UMOD, PLCD3, SLC39A8, ZNF101, MYH6, COL21A1, CABCOCO1, MECOM, STN1, NOS3

Column: NIHMS69533-supplement-Supplementary_Tables.xlsx-Supplementary_Table_13-Unnamed_1
Caption: SNVs with diastolic BP (DBP), systolic BP (SBP), pulse pressure (PP) and hypertension (HTN; **Supplementary Tables 1, 2 and 3**)
Genes (47): CDK6, KCNK3, ADM, HFE, ATP2B1, ENPEP, CACNB2, ULK4, MAP4, FGF5, ZNF652, PLEKHG1, ADAMTS8, VCL, CABCOCO1, EBF1, PDE1A, SOX6, FBN1, HOXC4, NFAT5, SH2B3, UMOD, JAG1, NUCB2, AGT, CRIP3, NOS3, PLCE1, SIPA1, PLEKHA7, PLCD3, HLA-DQB1, CHIC2, SLC39A8, CASZ1, PIK3CG, MDM4, CDC25A, CDH17, EHBP1L1, GOSR2, SLC4A7, ADRB1, PRKAG2, RSPO3, MECOM

Column: NIHMS69533-supplement-Supplementary_Tables.xlsx-Supplementary_Table_16-Unnamed_5
Caption: SNVs with diastolic BP (DBP), systolic BP (SBP), pulse pressure (PP) and hypertension (HTN; **Supplementary Tables 1, 2 and 3**)
Genes (64): ASIC1, MMP24, OR5B12, MYH7, RNF207, DPEP1, HOXB5, SPATS2, SF3A2, P4HA2, GPR20, SUGP1, SMARCD1, ADO, LIMA1, GSS, LMO1, STN1, GPD1, PDLIM4, AMH, PITPNM2, TRPC4AP, PRKAG1, SLC22A4, TNRC6B, DOT1L, RBM47, OR5B3, CDK2AP1, MYH6, CERS5, HOXB3, PROCR, OR5B2, PHACTR1, RRAS, LPXN, GATAD2A, ACSL6, PRDM6, ADSL, PREX1, OGFOD2, ZBTB38, HOXB6, EDEM2, MPHOSPH9, MYH7B, PBX4, HSF2BP, ZNF101, TBX2, RGL3, CNTF, ABO, COL21A1, RRP1B, HOXB7, ACSS2, SBNO1, OR5B17, IRF1, SGSM3

Column: NIHMS69533-supplement-Supplementary_Tables.xlsx-Supplementary_Table_19-Unnamed_1
Caption: SNVs with diastolic BP (DBP), systolic BP (SBP), pulse pressure (PP) and hypertension (HTN; **Supplementary Tables 1, 2 and 3**)
Genes (76): GPR20, RGL3, RBM47, ABO, EBF1, PLCE1, MYH6, NOS3, JAG1, UMOD, CDH17, FBN1, TBX2, AMH, VCL, PRKAG2, PHACTR1, PROCR, ATP2B1, PLEKHG1, CERS5, RRP1B, ZNF101, SLC39A8, A2ML1, PRDM6, AGT, KCNK3, FGF5, CASZ1, SIPA1, CRIP3, PREX1, TNRC6B, CHIC2, MDM4, ADM, GOSR2, CDC25A, MAP4, RNF207, SBNO1, ZBTB38, MECOM, SOX6, HRH1, PRKAG1, NPR3, ADAMTS8, NUCB2, HOXC4, PDE1A, ADRB1, PIK3CG, COL21A1, CACNB2, CDK6, LMO1, CABCOCO1, HLA-DQB1, LSP1, HOXB7, NFAT5, ADO, DPEP1, RSPO3, ULK4, ZNF652, HFE, OR5B12, PLCD3, RRAS, STN1, PLEKHA7, SLC4A7, ENPEP
